Paper: PMC5906456
Gene lists read by software from the paper's tables and supplementary files (Rummagene). Names were converted to human gene symbols, whatever the organism studied; row order is not kept.

Column: 41388_2017_84_MOESM1_ESM.docx-0-Gene
Caption: using The Cancer Genome Atlas (TCGA) data sets for ccRCC (Fig. 1a; Supplementary Figure **S1A**)  Supplemental Information and Tables
Genes (6): ALDH1A1, ALDH1A2, FN1, GAPDH, SNAI2, TGFBR3
